Paper: PMC12791661
Gene lists read by software from the paper's tables and supplementary files (Rummagene). Names were converted to human gene symbols, whatever the organism studied; row order is not kept.

Column: bpaf089_supplementary_data.pdf-1-Unnamed_0
Genes (17): RPS15, RPS26, RPS28, RPS13, RPS17, FAU, RPS25, RPS27, RPS23, RPS24, RPS20, HTR1E, RPS29, RPS19, RPS16, RPS21, RPS18
